Paper: PMC12112136
Gene lists read by software from the paper's tables and supplementary files (Rummagene). Names were converted to human gene symbols, whatever the organism studied; row order is not kept.

Column: pone.0324145.s003.xlsx-HCC_CCA_DEGs-Supplementary_Table_3_DEGs_identified_between_HCC_and_CCA_components
Genes (37): AARD, ADRA1A, APOC2, ATAD2B, ATP2C2, BRWD1, CCDC185, DISP2, FANK1, FMN2, FRMPD2, FRZB, GOLGA6L6, GULP1, LCN6, LIPH, LORICRIN, LPAR3, MTERF2, NANOG, NEFL, OR10J1, OR4F17, OR6N2, OSGIN2, PLD5, PSAPL1, SLC12A6, SLF1, SNTN, SPART, SPDYE10, TEX13C, TTBK2, TYRO3, USP17L7, YBX2

Column: pone.0324145.s003.xlsx-HCC_CCA_DEGs-Unnamed_1
Genes (36): AARD, ADRA1A, APOC2, ATAD2B, ATP2C2, BRWD1, CCDC185, DISP2, FANK1, FMN2, FRMPD2, FRZB, GOLGA6L6, GULP1, LCN6, LIPH, LPAR3, MTERF2, NANOG, NEFL, OR10J1, OR4F17, OR6N2, OSGIN2, PLD5, PSAPL1, SLC12A6, SLF1, SNTN, SPART, SPDYE10, TEX13C, TTBK2, TYRO3, USP17L7, YBX2
